Gene lists read by software from the paper's tables and supplementary files (Rummagene). Names were converted to human gene symbols, whatever the organism studied; row order is not kept.

Genes (26): MSH6, ENO1, ANP32A, ENSA, NUTF2, HPGD, VDAC1, SLC16A1, CTNNB1, YWHAZ, SET, RPL37A, AMFR, APLP2, HSPD1, SPTBN1, TMED2, ARPC4, MEX3D, AP1S1, STT3A, ALYREF, SDHC, PRKDC, CAMK2N1, SP1
Column: 1756-9966-31-68-S1.docx-0-Gene_Symbol
Caption: comparison. In total 29 genes met these criteria, including β-catenin, ANP32A, HPGD, SET and SP**1**  Additional file 1Table S1. Selection of 29 genes, upregulated in ‘Good versus control’,‘Bad versus control’ and ‘Metastases versus Pancreatic cancer (PDAC)’  Click here for file

Genes (29): TAC3, CPA2, TMPRSS15, CDH19, PNLIP, DEFA5, CELA3A, CEL, KRT6A, SLC26A3, SI, SYNM, DEFA6, CPA1, CLPS, UGT2B17, VIP, PRSS2, ELF5, PNLIPRP2, CPB1, AKR1C1, CLCA1, RBP2, CTRB2, CELA3B, PLA2G1B, CTRC, FOXA1
Column: 1756-9966-31-68.nxml--Gene_Symbol
Caption: outcome, we first studied differentially expressed genes between ‘Bad’ and ‘Good’ PDAC samples (Figure **3**)  Top 15 of differentially expressed genes, between badversusgood outcome PDAC samplesCPB1CTRB2PLA2G1BPNLIPRP2PNLIPCELCPA1CELA3ACELA3BCPA2CLPSCTRCKRT6APRSS2DEFA5SLC26A3SITAC3PRSS7DEFA6VIPRBP2UGT2B17CDH19SYNMFOXA1CLCA1ELF5AKR1C1

Paper: PMC3511800
